Paper: PMC10732196
Source: Rummagene, which extracts columns of genes from supplementary tables. Genes are given as human symbols even where the study used another organism, and not in the table's order.

Column: IPHB_62_2292266.nxml--Gene
Caption: (Vazyme, Nanjing, China). The mRNA primer sequences (GenScript, Nanjing, China) used are shown in **Table 1**  Primers for quantitative PCR analysisGAPDHIL-22IL-22RA1IL-1βIL-6IL8IL-17TGF-β1TNF-α
Genes (6): CXCL8, GAPDH, IL17A, IL22, IL22RA1, IL6
